Source: Rummagene, which extracts columns of genes from supplementary tables. Genes are given as human symbols even where the study used another organism, and not in the table's order.

Genes (24): CFDP1, DCAF15, EMP2, FASTK, FLNA, FUZ, GIT1, GLYR1, ISG20L2, LTB4R, LTBP4, LZIC, NMNAT1, PIH1D1, PRPF4, R3HDM4, REEP4, SCYL1, SLC27A3, TNS2, TVP23C, VPS28, WDR82, YJU2B
Column: 40510_2025_Article_596.nxml-Table_2-Tissue

Genes (16): ASB7, DUSP5, GABRG1, LAMTOR4, MARK1, PCOLCE2, PITPNM2, PSMD1, SIN3A, SPIRE2, STXBP6, SYT2, SYTL3, TLL1, TXNL4B, VPS26A
Column: 40510_2025_Article_596.nxml-Table_3-Group

Genes (21): DMTF1, FAM171A1, HS6ST1, ISCA1, LRRK2, MAGIX, MRC2, MRPL17, NVL, PPP1R12B, PRDX6, RCN1, SPART, SRSF6, TCEAL2, TK2, TMED3, VEGFB, WDR19, YJEFN3, YTHDC1
Column: 40510_2025_Article_596.nxml-Table_4-Group

Paper: PMC12644353
